Source: Rummagene, which extracts columns of genes from supplementary tables. Genes are given as human symbols even where the study used another organism, and not in the table's order.

Genes (7): MEN1, RET, SDHAF2, SDHB, SDHC, SDHD, VHL
Column: 12916_2022_Article_2375.nxml--Condition; 12916_2022_2375_MOESM1_ESM.xlsx-Supplemental_Table_1-Unnamed_1
Caption: of October 2019 are summarized in Table 2; variant information is summarized in Table **3**  Variants identified in Geisinger MyCode participants between June 2016 and October 2019 (n=80)Multiple endocrine neoplasia type 1MEN1Multiple endocrine neoplasia type 2RETHereditary paraganglioma and pheochromocytoma syndromeSDHAF2SDHBSDHCSDHDVon Hippel-Lindau syndromeVHL

Paper: PMC9172012
